Source: Rummagene, which extracts columns of genes from supplementary tables. Genes are given as human symbols even where the study used another organism, and not in the table's order.

Genes (80): ADAM11 AIF1L APELA ARHGAP4 CASKIN1 CBX7 CCDC32 CCDC9 CCL22 CD1B CDK9 CHST13 CNTN2 CSRP2 CXCR6 DIPK1B DTNA ELFN2 F2RL2 FZD7 HEPACAM2 HINT1 HOXB4 HOXC11 HOXC13 ICOS IL7 INTS12 ISYNA1 ITLN1 JDP2 KCNH3 KCNIP3 KLK12 KTI12 LMAN2L MFHAS1 MMP10 MMP3 MROH7 MYOF NAT2 NDC1 NPDC1 NPIPB5 NRCAM NUP54 OIT3 ORC1 PGM2 PHF2 POC1B PPP1R26 PRRT2 RAB3IL1 RBL1 RBM7 RNF157 RNFT1 SEMA6C SEPTIN4 SHC2 SLC2A6 SMARCD3 SOX15 SPINK4 SPTBN4 SYNGR3 TAS1R1 TIPE3 TMEM221 TMSB4X TTC16 UBE2N UNC5A UST VDAC3 WDR72 WIPF3 WNT10B
Column: 41598_2023_48768_MOESM3_ESM.docx-0-symbol
Caption: prognosis related genes, and finally 80 KRAS related DEGs (KRDs) were retained (Fig. 1B, **S1**)  Supplementary Table 3

Genes (19): CBX7 CCDC32 CCL22 HOXC11 JDP2 KLK12 KTI12 MFHAS1 MMP3 MYOF NPDC1 NPIPB5 OIT3 PRRT2 RAB3IL1 RNFT1 SMARCD3 SPINK4 WIPF3
Column: 41598_2023_48768_MOESM3_ESM.docx-2-symbol
Caption: prognosis related genes, and finally 80 KRAS related DEGs (KRDs) were retained (Fig. 1B, **S1**)  Supplementary Table 3

Paper: PMC10721872
